Gene lists read by software from the paper's tables and supplementary files (Rummagene). Names were converted to human gene symbols, whatever the organism studied; row order is not kept.

Genes (19): CCM2L, EBF3, JAG1, CDH5, NOTCH4, TMEM183A, ZNF662, PLAT, MYOM1, CLDN5, GPIHBP1, PDE2A, SORBS3, RPL39L, PTPRB, ADCY4, CD34, HSPA12B, SHANK3
Column: oncotarget-09-25946.nxml--Gene
Caption: The top 200 transcripts were selected for GPER probe 1 and probe 2, and 8**4**  The top 20 unique transcripts identified using artificial neural networks as associated with GPER mRNA expression in the METABRIC seriesMYOM1RPL39LSORBS3GPIHBP1TMEM183BHSPA12BSHANK3TMEM183ACLDN5NOTCH4PTPRBC20orf160PLATCD34ADCY4PDE2ACDH5JAG1EBF3ZNF662

Paper: PMC5995224
